Paper: PMC11736403
Source: Rummagene, which extracts columns of genes from supplementary tables. Genes are given as human symbols even where the study used another organism, and not in the table's order.

Column: mmc7.docx-0-Gene
Genes (5): ACSL4, CAV1, GPX4, POU5F1, SLC7A11
